Source: Rummagene, which extracts columns of genes from supplementary tables. Genes are given as human symbols even where the study used another organism, and not in the table's order.

Genes (199): ZFPM2 INHBA EFEMP2 SULF1 VCL PTGFRN SYDE1 COL1A2 NID2 EDNRA ANGPTL2 DDR2 SNTB2 CDH11 GNB4 MYLK FNDC1 CNN1 IL1R1 BNC2 HMCN1 ADAMTS12 CSGALNACT2 FILIP1L COL3A1 PDLIM3 SPARC PLN LAMA4 GPR68 MXRA5 MMP2 OSMR PXDN PRDM6 THY1 LRP1 HSD17B6 WT1 VCAN PRSS23 C1R MSRB3 MITF KCNMB1 AEBP1 THBS1 ANTXR1 PALLD NRP2 ACTA2 DCN SPOCK1 GLIPR1 FLNA FBLN1 ASPN SEC23A TMEM200B RAB31 RAI14 PDGFC PDGFRB TPM4 THBS2 LUM POSTN OLFML1 MAB21L2 CALU NTM FLNC KANK2 ADAM12 COLEC12 CTSK GPR161 ALPK2 EMILIN1 CORO1C FN1 CCDC80 FAM180A LATS2 ITGA11 GAS1 RUNX2 GLI3 COL10A1 ARSI ITGAV FSTL1 CRISPLD2 GLT8D2 PRR16 SFRP2 YAP1 IGDCC4 GFPT2 ZNF521 COL6A3 VGLL3 DIO2 DACT1 FAP P4HA3 TAGLN COL1A1 LOXL2 MFAP2 LTBP1 WNT5A LRRN4CL SCUBE2 POGLUT2 GPX8 DACT3 SPSB1 FRMD6 SSPN ISM1 AXL CALHM5 PDGFRA CHSY3 C1S COL8A2 CCN4 FZD7 FERMT2 PAPPA HHIPL1 GREM1 COL12A1 MN1 NKX3-2 MFAP5 PLPP4 BASP1 TIMP2 MMP14 KIF26B KERA ITGA5 ZFHX4 COL8A1 NID1 COL5A2 ST6GAL2 GXYLT2 CD248 PCSK5 GLI2 LGALS1 PLXDC2 PDPN ZNF469 CPZ TNFAIP6 CAVIN1 LOXL3 IRAG1 NEXN MXRA8 LMOD1 RAB23 CLIC4 FOSL2 CTHRC1 ITGB1 SH3PXD2B TSPAN18 SPON1 ROR2 WNT2 EVC CLMP FBN1 CALD1 LOX LAMC1 MYL9 MRC2 PRDM1 PRRX1 AOC3 LRRC15 SGCD COL5A1 JPH2 COL11A1 FIBIN STON1 SRPX2 FKBP14 NRIP3 HTRA3 GJA1 CPXM1
Column: Table_2.xlsx-Supplementary_Table_2-userId
Caption: and diverse biological functions (the top 200 positively correlated gene lists are provided in **Supplementary Table 2**)  Click here for additional data file

Genes (194): ANTXR1 OLFML1 LTBP1 MSRB3 CHSY3 GJA1 CLIC4 PRSS23 ZNF521 RAB23 SPON1 STON1 MITF MMP2 COL8A1 HSD17B6 FN1 C1S SNTB2 COL1A1 FKBP14 FILIP1L COL10A1 SSPN INHBA ITGAV POGLUT2 DACT3 ZNF469 MAB21L2 EDNRA DIO2 ACTA2 CD248 FAP DDR2 KIF26B ASPN FAM180A PDGFC PLXDC2 YAP1 KANK2 CTHRC1 ISM1 VCAN RAI14 GPR68 P4HA3 MXRA5 ALPK2 NRIP3 MYL9 TSPAN18 VCL COL3A1 NKX3-2 LRP1 LRRC15 ST6GAL2 EFEMP2 HMCN1 FZD7 WNT2 FOSL2 PTGFRN GLIPR1 NEXN MFAP5 MMP14 FRMD6 MYLK LRRN4CL NTM PDPN FERMT2 ROR2 CALU PAPPA ANGPTL2 CDH11 TAGLN PDGFRA COL5A1 ADAMTS12 POSTN LATS2 PRDM1 FNDC1 TPM4 THY1 LOXL2 GLT8D2 MRC2 SULF1 PLN SRPX2 LUM AEBP1 NRP2 SGCD EMILIN1 NID2 SPARC C1R FBLN1 PALLD CPZ RAB31 CRISPLD2 DACT1 CSGALNACT2 GREM1 CNN1 SCUBE2 EVC ITGB1 GFPT2 AOC3 GLI3 WNT5A LOXL3 SPSB1 GPX8 FLNC ITGA11 COL8A2 COL5A2 ZFHX4 SEC23A TMEM200B MFAP2 THBS2 PRR16 HHIPL1 IGDCC4 KCNMB1 RUNX2 PDGFRB COL12A1 CTSK ADAM12 GNB4 FLNA LAMC1 IRAG1 COL11A1 SPOCK1 LMOD1 BNC2 WT1 MN1 VGLL3 JPH2 CALD1 CPXM1 ITGA5 CCDC80 SYDE1 COL6A3 PRRX1 THBS1 GXYLT2 PRDM6 LAMA4 MXRA8 AXL IL1R1 KERA PDLIM3 COLEC12 FIBIN ARSI GPR161 DCN GLI2 HTRA3 TIMP2 PXDN ZFPM2 NID1 LGALS1 PCSK5 COL1A2 FSTL1 LOX GAS1 SFRP2 BASP1 CORO1C FBN1 OSMR TNFAIP6 SH3PXD2B
Column: Table_2.xlsx-Supplementary_Table_2-geneSymbol
Caption: and diverse biological functions (the top 200 positively correlated gene lists are provided in **Supplementary Table 2**)  Click here for additional data file

Genes (31): TNF CXCR3 LAG3 DUSP4 GZMK HAVCR2 CXCR6 CCR8 FOXP3 IL7R STAT4 IFNG BHLHE40 TNFRSF9 FGFBP2 TBX21 STAT1 FCGR3A STAT6 CX3CR1 TGFB1 STAT5A CXCL13 MYADM GZMA CCR7 IL2RA SELL CD69 LAYN CD4
Column: fonc-12-968610.nxml--Gene_markers
Caption: expression and a variety of T-cell subtypes was proved by the TIMER database ( **Table 2**)  Correlation analysis between GREM1 and gene markers of different subgroups of T cells in PDAC by TIMER analysispTBX21STAT4STAT1TNFIFNGHAVCR2CXCR3BHLHE40CD4STAT6STAT5AFOXP3CCR8TGFB1IL2RATNFRSF9CX3CR1FGFBP2FCGR3ACCR7SELLDUSP4GZMKGZMACD69CXCR6MYADMIL7RLAG3CXCL13LAYN

Genes (50): MFAP2 LUM FRMD6 CHSY3 MMP2 FLNA MYLK MRC2 FBN1 ST6GAL2 TAGLN CALD1 COL5A2 SULF1 FSTL1 CLMP MSRB3 ANTXR1 COL8A1 INHBA CTSK CTHRC1 COL6A3 ACTA2 IRAG1 RAB31 SPOCK1 ASPN CCN4 COL1A1 CLIC4 PXDN CDH11 COL3A1 LAMA4 COL5A1 COL12A1 FNDC1 PDLIM3 FLNC STON1 PDPN SRPX2 CORO1C COL1A2 LOX BNC2 FIBIN MFAP5 THBS2
Column: Table_1.xlsx-50_positively_correlated_gene-Query
Caption: ( Figures 5C, D ) (positively and negatively correlated gene lists are provided in **Supplementary Table 1**)  Click here for additional data file

Genes (47): MED16 P4HTM FOXP4 C14orf93 PICK1 TLE5 SRCIN1 NRL TMEM205 DHPS SERGEF ERP29 DNAJB2 ATG4D NUDT16L1 METTL25B SAFB AGFG2 RPH3AL BSCL2 TOLLIP FAM174B ZNF653 ZNF497 PHKA2 MMAB NAXD FOXA2 CACNG2 PTPRN2 ABHD14A PEMT CATSPER3 DHRS13 CSTPP1 CARMIL3 REPIN1 NDUFA7 IRF2BP1 PPFIA3 FIZ1 ATP2A3 C17orf100 MBLAC1 SEZ6L2 MANEAL FKBP2
Column: Table_1.xlsx-50_negetively_correlated_gene-Query
Caption: ( Figures 5C, D ) (positively and negatively correlated gene lists are provided in **Supplementary Table 1**)  Click here for additional data file

Paper: PMC9458890
